Source: Rummagene, which extracts columns of genes from supplementary tables. Genes are given as human symbols even where the study used another organism, and not in the table's order.

Genes (6): TP53 FAS DNMT3A ZEB1 CDKN2A ARID1A
Column: nihms702568.nxml--Gene
Caption: others by >1,000:1; range 2.4 × 103:1 to 6 × 1023:1 (Supplementary Fig. 5, **Table 2**)  Genes with significant combined burden of somatic CNVs and somatic SNVsBiallelicTP53ZEB1ARID1ADNMT3AFASCDKN2AGeneNFKB2**

Paper: PMC4552614
